Gene lists read by software from the paper's tables and supplementary files (Rummagene). Names were converted to human gene symbols, whatever the organism studied; row order is not kept.

Genes (350): ABCB7, ACOT9, ACSL4, ADGRG2, AFF2, AIFM1, ALG13, AMER1, AMOT, APEX2, APLN, APOO, ARAF, ARHGAP36, ARHGAP6, ARHGEF6, ARHGEF9, ARMCX1, ARMCX2, ARMCX3, ARMCX4, ARMCX5, ARMCX6, ARX, ASB9, ATG4A, ATP11C, ATP6AP1, ATP6AP2, ATP7A, ATRX, BCLAF3, BCOR, BCORL1, BEX1, BEX2, BEX4, BEX5, BRCC3, BTK, C1GALT1C1, CASK, CCDC160, CD40LG, CD99L2, CDK16, CDX4, CENPI, CFP, CHIC1, CHM, CHRDL1, CHST7, CITED1, CLCN4, CLIC2, CMC4, CNKSR2, COX7B, CTPS2, CUL4B, CXorf58, DACH2, DCAF12L2, DIAPH2, DKC1, DLG3, DMD, DNAAF6, DNASE1L1, DOCK11, DYNLT3, EBP, EDA, EDA2R, EFHC2, EFNB1, EGFL6, ELF4, ELK1, EMD, ENOX2, EOLA1, ERCC6L, F8, FAAH2, FAM199X, FAM3A, FAM50A, FANCB, FATE1, FGD1, FGF13, FGF16, FHL1, FLNA, FMR1, FOXO4, FTSJ1, FUNDC2, G6PD, GAB3, GABRE, GCNA, GDI1, GK, GLA, GNL3L, GPC3, GPM6B, GPR143, GPR50, GPRASP1, GPRASP2, GPRASP3, GRIA3, GYG2, HAPSTR2, HCCS, HDAC8, HMGB3, HMGN5, HNRNPH2, HPRT1, HTATSF1, HUWE1, IL13RA1, IL1RAPL1, IL1RAPL2, INTS6L, ITM2A, JADE3, KCNE5, KLF8, KLHL13, KLHL15, KLHL34, KRABD4, LAGE3, LAMP2, LANCL3, LDOC1, LONRF3, LPAR4, MAGED2, MAGEE1, MAGEE2, MAGT1, MAOB, MAP3K15, MAP7D2, MAP7D3, MBNL3, MBTPS2, MCF2, MCTS1, MED12, MID1, MID2, MMGT1, MORC4, MORF4L2, MOSPD1, MOSPD2, MPP1, MSL3, MTCP1, MTM1, MTMR1, MTMR8, NAP1L2, NBDY, NDUFA1, NDUFB11, NHSL2, NKAP, NKRF, NONO, NR0B1, NRK, NUDT10, NUP62CL, NXT2, OGT, OPHN1, PABIR2, PABIR3, PABPC1L2A, PABPC1L2B, PABPC5, PBDC1, PCDH19, PCYT1B, PDHA1, PDK3, PGK1, PGRMC1, PHF6, PHF8, PHKA1, PHKA2, PIGA, PIN4, PJA1, PLAC1, PLS3, PLXNA3, PNPLA4, POLA1, PORCN, POU3F4, PRDX4, PRPS1, PRRG1, PRRG3, PSMD10, PTCHD1, PUDP, RAB33A, RAB39B, RAB9B, RADX, RAP2C, RBBP7, RBM10, RBM3, RBM41, RBMX, RBMX2, REPS2, RNF113A, RNF128, RP2, RPGR, RPL10, RPL36A, RPL36A-HNRNPH2, RPL39, RPS6KA3, RPS6KA6, RRAGB, RTL5, RTL8B, RTL8C, S100G, SAT1, SATL1, SEPTIN6, SH3BGRL, SH3KBP1, SHROOM2, SHROOM4, SLC10A3, SLC16A2, SLC25A14, SLC25A43, SLC25A5, SLC38A5, SLC7A3, SLC9A6, SLC9A7, SLITRK2, SLITRK4, SMARCA1, SMIM10, SMIM10L2A, SMS, SNX12, SOWAHD, SOX3, SPIN2B, SPIN3, SPIN4, SRPX, STAG2, STARD8, STEEP1, STK26, SYN1, SYTL4, TAB3, TAF1, TAF7L, TAF9B, TAFAZZIN, TBC1D25, TBC1D8B, TBL1X, TCEAL1, TCEAL2, TCEAL3, TCEAL4, TCEAL8, TCEAL9, TCEANC, THOC2, TIMM8A, TMEM255A, TMEM47, TMLHE, TMSB15A, TMSB15B, TMSB4X, TRMT2B, TRO, TSC22D3, TSPAN6, TSPAN7, TSR2, UBE2A, UBL4A, UBQLN2, UPF3B, UPRT, USP11, USP51, USP9X, UTP14A, UXT, VBP1, VCF2, VMA21, WDR13, WDR44, WNK3, WWC3, XIAP, XK, XKRX, YIPF6, ZBTB33, ZC3H12B, ZCCHC12, ZCCHC18, ZDHHC15, ZDHHC9, ZIC3, ZMAT1, ZMYM3, ZNF182, ZNF280C, ZNF41, ZNF449, ZNF630, ZNF674, ZNF711, ZNF75D, ZNF81, ZXDA, ZXDB
Column: 13059_2021_2283_MOESM7_ESM.xlsx-NA19240_Trio-Unnamed_4
Caption: sex-specific characteristics in women, while most of the genes are inactivated and display MAE [3**7**]  Additional file 7. Mapping of DMRs on chromosome X for NA19240 run 1 to the list of genes studied through XCI

Genes (349): ABCB7, ACOT9, ACSL4, ADGRG2, AFF2, AIFM1, ALG13, AMER1, AMOT, APEX2, APLN, APOO, ARAF, ARHGAP36, ARHGAP6, ARHGEF6, ARHGEF9, ARMCX1, ARMCX2, ARMCX3, ARMCX4, ARMCX5, ARMCX6, ARX, ASB9, ATG4A, ATP11C, ATP6AP1, ATP6AP2, ATP7A, ATRX, BCLAF3, BCOR, BCORL1, BEX1, BEX2, BEX4, BEX5, BRCC3, BTK, C1GALT1C1, CASK, CCDC160, CD40LG, CD99L2, CDK16, CDX4, CENPI, CFP, CHIC1, CHM, CHRDL1, CHST7, CITED1, CLCN4, CLIC2, CMC4, CNKSR2, COX7B, CTPS2, CUL4B, CXorf58, DACH2, DCAF12L2, DIAPH2, DKC1, DLG3, DMD, DNAAF6, DNASE1L1, DOCK11, DYNLT3, EBP, EDA, EDA2R, EFHC2, EFNB1, EGFL6, ELF4, ELK1, EMD, ENOX2, EOLA1, ERCC6L, F8, FAAH2, FAM199X, FAM3A, FAM50A, FANCB, FATE1, FGD1, FGF13, FGF16, FHL1, FLNA, FMR1, FOXO4, FTSJ1, FUNDC2, G6PD, GAB3, GABRE, GCNA, GDI1, GK, GLA, GNL3L, GPC3, GPM6B, GPR143, GPR50, GPRASP1, GPRASP2, GPRASP3, GRIA3, GYG2, HCCS, HDAC8, HMGB3, HMGN5, HNRNPH2, HPRT1, HTATSF1, HUWE1, IL13RA1, IL1RAPL1, IL1RAPL2, INTS6L, ITM2A, JADE3, KCNE5, KLF8, KLHL13, KLHL15, KLHL34, KRABD4, LAGE3, LAMP2, LANCL3, LDOC1, LONRF3, LPAR4, MAGED2, MAGEE1, MAGEE2, MAGT1, MAOB, MAP3K15, MAP7D2, MAP7D3, MBNL3, MBTPS2, MCF2, MCTS1, MED12, MID1, MID2, MMGT1, MORC4, MORF4L2, MOSPD1, MOSPD2, MPP1, MSL3, MTCP1, MTM1, MTMR1, MTMR8, NAP1L2, NBDY, NDUFA1, NDUFB11, NHSL2, NKAP, NKRF, NONO, NR0B1, NRK, NUDT10, NUP62CL, NXT2, OGT, OPHN1, PABIR2, PABIR3, PABPC1L2A, PABPC1L2B, PABPC5, PBDC1, PCDH19, PCYT1B, PDHA1, PDK3, PGK1, PGRMC1, PHF6, PHF8, PHKA1, PHKA2, PIGA, PIN4, PJA1, PLAC1, PLS3, PLXNA3, PNPLA4, POLA1, PORCN, POU3F4, PRDX4, PRPS1, PRRG1, PRRG3, PSMD10, PTCHD1, PUDP, RAB33A, RAB39B, RAB9B, RADX, RAP2C, RBBP7, RBM10, RBM3, RBM41, RBMX, RBMX2, REPS2, RNF113A, RNF128, RP2, RPGR, RPL10, RPL36A, RPL36A-HNRNPH2, RPL39, RPS6KA3, RPS6KA6, RRAGB, RTL5, RTL8B, RTL8C, S100G, SAT1, SATL1, SEPTIN6, SH3BGRL, SH3KBP1, SHROOM2, SHROOM4, SLC10A3, SLC16A2, SLC25A14, SLC25A43, SLC25A5, SLC38A5, SLC7A3, SLC9A6, SLC9A7, SLITRK2, SLITRK4, SMARCA1, SMIM10, SMIM10L2A, SMS, SNX12, SOWAHD, SOX3, SPIN2B, SPIN3, SPIN4, SRPX, STAG2, STARD8, STEEP1, STK26, SYN1, SYTL4, TAB3, TAF1, TAF7L, TAF9B, TBC1D25, TBC1D8B, TBL1X, TCEAL1, TCEAL2, TCEAL3, TCEAL4, TCEAL6, TCEAL8, TCEAL9, TCEANC, THOC2, TIMM8A, TMEM255A, TMEM47, TMLHE, TMSB15A, TMSB15B, TMSB4X, TRMT2B, TRO, TSC22D3, TSPAN6, TSPAN7, TSR2, UBE2A, UBL4A, UBQLN2, UPF3B, UPRT, USP11, USP51, USP9X, UTP14A, UXT, VBP1, VCF2, VMA21, WDR13, WDR44, WNK3, WWC3, XIAP, XK, XKRX, YIPF6, ZBTB33, ZC3H12B, ZCCHC12, ZCCHC18, ZDHHC15, ZDHHC9, ZIC3, ZMAT1, ZMYM3, ZNF182, ZNF280C, ZNF41, ZNF449, ZNF630, ZNF674, ZNF711, ZNF75D, ZNF81, ZXDA, ZXDB
Column: 13059_2021_2283_MOESM7_ESM.xlsx-NA19240_Trio-Unnamed_6

Genes (360): ABCB7, ACOT9, ACSL4, ADGRG2, AFF2, AIFM1, ALG13, AMER1, AMMECR1, AMOT, APLN, APOO, ARAF, ARHGAP36, ARHGAP6, ARHGEF6, ARHGEF9, ARMCX1, ARMCX2, ARMCX3, ARMCX4, ARMCX5, ARMCX6, ARX, ASB9, ATG4A, ATP11C, ATP6AP1, ATP6AP2, ATP7A, ATRX, BCOR, BCORL1, BEX1, BEX2, BEX4, BEX5, BRCC3, BTK, C1GALT1C1, CASK, CCDC160, CD99L2, CDK16, CDX4, CENPI, CFP, CHIC1, CHM, CHRDL1, CHST7, CITED1, CLCN4, CLIC2, CMC4, CNKSR2, COX7B, CSTF2, CTPS2, CUL4B, CXorf58, DACH2, DCAF12L2, DIAPH2, DKC1, DLG3, DMD, DNAAF6, DNASE1L1, DOCK11, DYNLT3, EBP, EDA, EDA2R, EFHC2, EFNB1, EGFL6, ELF4, ELK1, EMD, ENOX2, EOLA1, EOLA2, ERCC6L, F8, FAAH2, FAM120C, FAM199X, FAM3A, FAM50A, FANCB, FATE1, FGD1, FGF13, FGF16, FHL1, FLNA, FMR1, FOXO4, FRMD7, FTSJ1, FUNDC2, G6PD, GAB3, GABRE, GCNA, GDI1, GK, GLA, GLUD2, GNL3L, GPC3, GPM6B, GPR143, GPR50, GPRASP1, GPRASP2, GPRASP3, GRIA3, GYG2, HAPSTR2, HAUS7, HCCS, HDAC8, HMGB3, HNRNPH2, HPRT1, HS6ST2, HTATSF1, HUWE1, IDS, IGBP1, IL13RA1, IL1RAPL1, IL1RAPL2, INTS6L, ITM2A, JADE3, KCNE5, KLF8, KLHL13, KLHL15, KLHL34, KRABD4, LAGE3, LAMP2, LANCL3, LAS1L, LDOC1, LONRF3, LPAR4, MAGED2, MAGEE1, MAGEE2, MAGEH1, MAGT1, MAOA, MAOB, MAP3K15, MAP7D2, MAP7D3, MBNL3, MBTPS2, MCF2, MCTS1, MED12, MID1, MID1IP1, MID2, MMGT1, MORC4, MORF4L2, MOSPD1, MOSPD2, MPP1, MSL3, MTCP1, MTM1, MTMR1, MTMR8, NAP1L2, NBDY, NDUFA1, NDUFB11, NHSL2, NKAP, NKRF, NONO, NRK, NUDT10, NUP62CL, NXT2, OGT, OPHN1, PABIR2, PABIR3, PABPC1L2A, PABPC1L2B, PABPC5, PAK3, PBDC1, PCDH19, PCYT1B, PDHA1, PDK3, PGK1, PGRMC1, PHF6, PHF8, PHKA1, PHKA2, PIGA, PIN4, PJA1, PLAC1, PLS3, PLXNA3, PNPLA4, POLA1, PORCN, POU3F4, PRDX4, PRPS1, PRRG1, PRRG3, PSMD10, PTCHD1, RAB33A, RAB39B, RAB9B, RADX, RBBP7, RBM10, RBM3, RBM41, RBMX, RBMX2, REPS2, RNF113A, RNF128, RP2, RPGR, RPL10, RPL36A, RPL36A-HNRNPH2, RPL39, RPS6KA3, RPS6KA6, RRAGB, RTL5, RTL8B, RTL8C, S100G, SAT1, SATL1, SCML2, SEPTIN6, SH3BGRL, SH3KBP1, SHROOM2, SHROOM4, SLC10A3, SLC25A14, SLC25A43, SLC25A5, SLC38A5, SLC7A3, SLC9A6, SLC9A7, SLITRK2, SLITRK4, SMARCA1, SMIM10, SMIM10L2A, SMS, SNX12, SOWAHD, SOX3, SPIN2B, SPIN3, SPIN4, SRPX, SRPX2, STAG2, STARD8, STEEP1, STK26, SYN1, SYP, SYTL4, TAB3, TAF1, TAF7L, TAF9B, TAFAZZIN, TBC1D25, TBC1D8B, TBL1X, TCEAL1, TCEAL2, TCEAL3, TCEAL4, TCEAL8, TCEAL9, TCEANC, THOC2, TIMM8A, TMEM255A, TMEM47, TMLHE, TMSB15A, TMSB15B, TMSB4X, TREX2, TRMT2B, TRO, TSC22D3, TSPAN6, TSPAN7, TSR2, UBE2A, UBL4A, UBQLN2, UPF3B, UPRT, USP11, USP51, USP9X, UTP14A, UXT, VBP1, VCF2, VMA21, WAS, WDR13, WDR44, WNK3, WWC3, XIAP, XK, XKRX, YIPF6, ZBTB33, ZCCHC18, ZDHHC15, ZDHHC9, ZIC3, ZMAT1, ZMYM3, ZNF182, ZNF280C, ZNF41, ZNF449, ZNF630, ZNF674, ZNF711, ZNF75D, ZNF81, ZXDA, ZXDB
Column: 13059_2021_2283_MOESM7_ESM.xlsx-NA19240_Nanopore_Alone-Unnamed_4

Genes (359): ABCB7, ACOT9, ACSL4, ADGRG2, AFF2, AIFM1, ALG13, AMER1, AMMECR1, AMOT, APLN, APOO, ARAF, ARHGAP36, ARHGAP6, ARHGEF6, ARHGEF9, ARMCX1, ARMCX2, ARMCX3, ARMCX4, ARMCX5, ARMCX6, ARX, ASB9, ATG4A, ATP11C, ATP6AP1, ATP6AP2, ATP7A, ATRX, BCOR, BCORL1, BEX1, BEX2, BEX4, BEX5, BRCC3, BTK, C1GALT1C1, CASK, CCDC160, CD99L2, CDK16, CDX4, CENPI, CFP, CHIC1, CHM, CHRDL1, CHST7, CITED1, CLCN4, CLIC2, CMC4, CNKSR2, COX7B, CSTF2, CTPS2, CUL4B, CXorf58, DACH2, DCAF12L2, DIAPH2, DKC1, DLG3, DMD, DNAAF6, DNASE1L1, DOCK11, DYNLT3, EBP, EDA, EDA2R, EFHC2, EFNB1, EGFL6, ELF4, ELK1, EMD, ENOX2, EOLA1, EOLA2, ERCC6L, F8, FAAH2, FAM120C, FAM199X, FAM3A, FAM50A, FANCB, FATE1, FGD1, FGF13, FGF16, FHL1, FLNA, FMR1, FOXO4, FRMD7, FTSJ1, FUNDC2, G6PD, GAB3, GABRE, GCNA, GDI1, GK, GLA, GLUD2, GNL3L, GPC3, GPM6B, GPR143, GPR50, GPRASP1, GPRASP2, GPRASP3, GRIA3, GYG2, HAUS7, HCCS, HDAC8, HMGB3, HNRNPH2, HPRT1, HS6ST2, HTATSF1, HUWE1, IDS, IGBP1, IL13RA1, IL1RAPL1, IL1RAPL2, INTS6L, ITM2A, JADE3, KCNE5, KLF8, KLHL13, KLHL15, KLHL34, KRABD4, LAGE3, LAMP2, LANCL3, LAS1L, LDOC1, LONRF3, LPAR4, MAGED2, MAGEE1, MAGEE2, MAGEH1, MAGT1, MAOA, MAOB, MAP3K15, MAP7D2, MAP7D3, MBNL3, MBTPS2, MCF2, MCTS1, MED12, MID1, MID1IP1, MID2, MMGT1, MORC4, MORF4L2, MOSPD1, MOSPD2, MPP1, MSL3, MTCP1, MTM1, MTMR1, MTMR8, NAP1L2, NBDY, NDUFA1, NDUFB11, NHSL2, NKAP, NKRF, NONO, NRK, NUDT10, NUP62CL, NXT2, OGT, OPHN1, PABIR2, PABIR3, PABPC1L2A, PABPC1L2B, PABPC5, PAK3, PBDC1, PCDH19, PCYT1B, PDHA1, PDK3, PGK1, PGRMC1, PHF6, PHF8, PHKA1, PHKA2, PIGA, PIN4, PJA1, PLAC1, PLS3, PLXNA3, PNPLA4, POLA1, PORCN, POU3F4, PRDX4, PRPS1, PRRG1, PRRG3, PSMD10, PTCHD1, RAB33A, RAB39B, RAB9B, RADX, RBBP7, RBM10, RBM3, RBM41, RBMX, RBMX2, REPS2, RNF113A, RNF128, RP2, RPGR, RPL10, RPL36A, RPL36A-HNRNPH2, RPL39, RPS6KA3, RPS6KA6, RRAGB, RTL5, RTL8B, RTL8C, S100G, SAT1, SATL1, SCML2, SEPTIN6, SH3BGRL, SH3KBP1, SHROOM2, SHROOM4, SLC10A3, SLC25A14, SLC25A43, SLC25A5, SLC38A5, SLC7A3, SLC9A6, SLC9A7, SLITRK2, SLITRK4, SMARCA1, SMIM10, SMIM10L2A, SMS, SNX12, SOWAHD, SOX3, SPIN2B, SPIN3, SPIN4, SRPX, SRPX2, STAG2, STARD8, STEEP1, STK26, SYN1, SYP, SYTL4, TAB3, TAF1, TAF7L, TAF9B, TBC1D25, TBC1D8B, TBL1X, TCEAL1, TCEAL2, TCEAL3, TCEAL4, TCEAL6, TCEAL8, TCEAL9, TCEANC, THOC2, TIMM8A, TMEM255A, TMEM47, TMLHE, TMSB15A, TMSB15B, TMSB4X, TREX2, TRMT2B, TRO, TSC22D3, TSPAN6, TSPAN7, TSR2, UBE2A, UBL4A, UBQLN2, UPF3B, UPRT, USP11, USP51, USP9X, UTP14A, UXT, VBP1, VCF2, VMA21, WAS, WDR13, WDR44, WNK3, WWC3, XIAP, XK, XKRX, YIPF6, ZBTB33, ZCCHC18, ZDHHC15, ZDHHC9, ZIC3, ZMAT1, ZMYM3, ZNF182, ZNF280C, ZNF41, ZNF449, ZNF630, ZNF674, ZNF711, ZNF75D, ZNF81, ZXDA, ZXDB
Column: 13059_2021_2283_MOESM7_ESM.xlsx-NA19240_Nanopore_Alone-Unnamed_6

Genes (47): BRDT, CDC16, CHD7, CIMAP2, COL4A2, DIRAS3, DLK1, FAM50B, FAM53A, GET1, GNAS, GRB10, HTR5A, ICOSLG, IGF1R, IGF2R, INPP5F, JAKMIP1, L3MBTL1, LIPI, MAD1L1, MAGEL2, MEST, NAP1L5, NDN, OBSCN, OSCP1, PEG10, PEG3, PLAGL1, PSCA, PYHIN1, RB1, SMOC2, SNRPN, SNU13, SNURF, SORD, SVOPL, TIGD7, TRAPPC9, TUBGCP5, WDR27, ZBTB8B, ZDBF2, ZNF331, ZNF597
Column: 13059_2021_2283_MOESM4_ESM.xlsx-Mapped_To_ICRs-Name
Caption: evaluate the phasing results. Firstly, we used trio data (parental and child variants) for NA192**4**  Additional file 4. Contains average of methylation at known and novel ICRs from Court et al. and Joshi et al

Genes (188): ABCC9, ABCG8, ACD, ADAMTS16, ADTRP, ALDH1L1, ANO1, APBA1, ATP10A, AXL, B4GALNT4, BLCAP, BMP8B, BTNL2, C9orf85, CALCR, CCDC85A, CDH18, CDK4, CDKN1C, CELF4, CFAP46, CHMP2A, CHST8, CMKLR2, COL9A3, COPG2, COPS9, COXFA4, CPA4, CRYBG1, CSF2, CTNNA3, CYP1B1, DDC, DGCR6, DGCR6L, DIRAS3, DLGAP2, DLK1, DLX5, DNMT1, DVL1, E2F7, EGFL7, ERAP2, EVX1, FAM50B, FASTK, FBRSL1, FERMT2, FGFRL1, FOXF1, FOXG1, FUCA1, GABRA5, GABRB3, GABRG3, GAREM1, GATA3, GDAP1L1, GFI1, GLI3, GLIS3, GNAS, GPT, GRB10, H2BC26, HES1, HOXA11, HOXA2, HOXA3, HOXA4, HOXA5, HOXB2, HOXB3, HOXC4, HOXC9, HSPA6, HTR2A, IFITM1, IGF2, IGF2R, INPP5F, INS, ISM1, KBTBD3, KCNK9, KCNQ1, KLF14, L3MBTL1, LDB1, LILRB4, LIN28B, LMX1B, LRP1, LRRTM1, LY6D, MAGEL2, MAGI2, MCTS2, MEST, MKRN3, MPC1, MRAP2, MRGBP, MZF1, NAA60, NAP1L5, NDN, NKAIN3, NKX6-2, NLRP2, NNAT, NPAP1, NTM, OBSCN, OR11L1, OSBPL5, OTX1, PAOX, PEG10, PEG3, PEX10, PHACTR2, PHLDA2, PHPT1, PIERCE1, PKP3, PLAGL1, PLPP2, PON1, PPP1R9A, PRDM16, PRIM2, PRR20A, PTPN14, PURG, RAB1B, RB1, RBP5, RHOBTB3, RPL22, RTL1, SALL1, SDHD, SGCE, SGK2, SIM2, SLC22A2, SLC22A3, SLC4A2, SLC67A1, SMOC1, SNRPN, SNURF, SOX8, SPATA31D1, SPON2, TFPI2, TIGD1, TMEM255B, TMEM52, TMEM60, TMEM88, TP53, TP73, TRPM5, TSHZ3, UBE3A, USB1, UVSSA, VAX2, VENTX, WIF1, WRAP73, WT1, ZC3H12C, ZDBF2, ZFAT, ZFP36L2, ZIC1, ZIM2, ZNF215, ZNF225, ZNF229, ZNF331, ZNF597
Column: 13059_2021_2283_MOESM9_ESM.xlsx-GeneImprint_Catalogue_genes-gene_name; 13059_2021_2283_MOESM9_ESM.xlsx-GeneImprint_Catalogue_genes-Gene_ID
Caption: databases which include 107 imprinted, 103 predicted, 14 conflicting, and 6 provisional (Additional file **9**)  Additional file 9. List of imprinted, predicted, conflicting, and provisional imprinted genes from GeneImprint (http://www.geneimprint.com/) and the catalog of human imprinted gene (http://igc.otago.ac.nz/home.html) database

Genes (30): AP4E1, CDH17, DIRAS3, FAM50B, FGF12, GET1, GNAS, GRB10, IGF1R, JAKMIP1, L3MBTL1, MAGEL2, MEST, NAP1L5, NDN, NPAS3, PLAGL1, RB1, RBMXL2, SNRPN, SNU13, SNURF, TRAPPC9, TRPC3, VGLL4, WDR27, ZDBF2, ZNF331, ZNF597, ZSCAN1
Column: 13059_2021_2283_MOESM8_ESM.xlsx-NA19240_Trio-Unnamed_3
Caption: from Court et al. [32] and Joshi et al. [33] (Table 3; Additional file **8**)  Additional file 8. Mapping of autosomal DMRs to known and novel ICRs

Genes (33): AP4E1, CDH17, DIRAS3, FAM50B, FGF12, GET1, GNAS, GRB10, IGF1R, JAKMIP1, L3MBTL1, MAGEL2, MEST, NAP1L5, NDN, NPAS3, PEG10, PEG3, PLAGL1, PRMT2, RB1, RBMXL2, SNRPN, SNU13, SNURF, TRAPPC9, TRPC3, VGLL4, WDR27, ZDBF2, ZNF331, ZNF597, ZSCAN1
Column: 13059_2021_2283_MOESM8_ESM.xlsx-NA19240_Nanopore_Alone-Unnamed_3
Caption: from Court et al. [32] and Joshi et al. [33] (Table 3; Additional file **8**)  Additional file 8. Mapping of autosomal DMRs to known and novel ICRs

Genes (31): ANKMY1, CDH17, CHD7, CLDN23, FAM50B, GNAS, GRB10, HTR5A, IGF1R, IGF2R, INPP5F, JAKMIP1, L3MBTL1, MAGEL2, NAP1L5, NDN, NPAS3, PEG3, PLAGL1, PRMT2, RB1, SNRPN, SNU13, SNURF, SVOPL, TRAPPC9, UCKL1, WDR27, ZDBF2, ZNF331, ZNF597
Column: 13059_2021_2283_MOESM8_ESM.xlsx-Colo829BL-Unnamed_3
Caption: from Court et al. [32] and Joshi et al. [33] (Table 3; Additional file **8**)  Additional file 8. Mapping of autosomal DMRs to known and novel ICRs

Genes (244): ADCY9, ADPRHL1, AGPAT3, AKAP12, ANO8, ANO9, ARHGEF19, ARHGEF4, ASAH2, ASTN2, ATAD3C, ATP8B3, AUTS2, BANP, BCAS3, BMP7, BRSK2, C1QTNF6, C3, CACNA1A, CADM4, CAPN12, CARHSP1, CCDC149, CCDC88B, CCKBR, CDCP1, CDIN1, CDIP1, CDYL2, CELF5, CELSR3, CERK, CFAP45, CHLSN, CLEC2L, CLYBL, COL23A1, COL5A1, CREB5, CRELD2, CSGALNACT2, CSMD1, CUX2, CYB5D1, DBNDD2, DCHS2, DDO, DDX43, DEF8, DEMA1, DGKQ, DIP2C, DOCK2, DOCK6, DOK4, DOK7, DRC9, DTX1, DUSP22, DYNC2I1, DZIP1, EBF3, ECHDC3, EFHD2, ELFN2, EML3, FAAP20, FAM110A, FAM149A, FAM162B, FAM171A2, FAM53B, FGGY, FLT4, FN3K, FOXP4, FSTL3, GAS6, GCNT1, GLI4, GNA11, GNAL, GRAMD1B, GRK5, GRTP1, GSTA4, GSTO2, GTSF1, HCN2, HDHD5, HERC3, HOXB7, HOXC6, HS3ST4, HSD17B1, HYLS1, ICAM4, IFT38, INF2, INPP5A, INS-IGF2, IRX2, ITM2C, ITSN1, JAKMIP1, JDP2, KCTD12, KIF17, KLHL29, KLHL40, LARGE2, LEFTY1, LGALS7B, LHX2, LHX4, LMF1, LRRC24, LRRC27, LRRC4B, LRRFIP1, MACROD1, MAML3, MAP2K3, MARK4, MAST3, MCF2L, MDFI, MEAK7, MEX3B, MGMT, MN1, MORN1, MVB12B, NEFH, NEK6, NFATC1, NOVA2, NPM2, NPY1R, NSMCE1, NUDT12, P2RX5, P4HA2, PANX2, PARD3, PCBP3, PCCA, PCDHGA10, PCDHGA11, PCDHGA2, PCDHGA4, PCDHGB2, PCDHGB4, PCDHGB6, PCDHGB7, PDE11A, PDPN, PEMT, PER3, PFKFB3, PGAM2, PIGQ, PIK3CD, PLA2G4C, PLCG2, PLEKHA4, PLEKHG2, POMC, PPCS, PPM1H, PRKAR1B, PRR14, PRSS21, PTPRD, PTPRS, PXMP2, RAB3C, RADIL, RARRES2, RASL10A, RBM47, RBP7, REX1BD, RGS14, RILPL2, RNF135, RNF144A, RNF166, RPS6KA2, RPTOR, RTN4RL1, RUFY3, SAMD11, SCAMP5, SCHIP1, SDK2, SENP5, SESN3, SFMBT2, SH3PXD2A, SIL1, SLC12A7, SLC12A8, SLC25A37, SLC68A1, SLCO3A1, SMYD4, SSC4D, SSH3, STC2, STK32C, STX8, SYT10, SYTL1, TACSTD2, TAFA5, TGFB1, TIMP2, TMEM200C, TNFRSF6B, TNNC2, TNNT3, TRAPPC6A, TRAPPC9, TRPM2, TSNARE1, TTC28, UNC93B1, USP6, VGLL4, VPS37B, WBP1L, WDR27, WHRN, XKR6, ZBTB46, ZIC2, ZNF232, ZNF577, ZNF580, ZNF608, ZNF717, ZSCAN5A
Column: 13059_2021_2283_MOESM11_ESM.xlsx-NA19240_Trio-Unnamed_4
Caption: of 251 and 143 MAE genes from Savova et al., respectively [50] (Additional file **11**)  Additional file 11. Mapping of DMRs to the reported MAE genes by Savova et al

Genes (246): ADCY9, ADPRHL1, AGPAT3, AKAP12, ANO8, ANO9, ARHGEF19, ARHGEF4, ASAH2, ASTN2, ATAD3C, ATP8B3, AUTS2, BANP, BCAS3, BMP7, BRSK2, C1QTNF6, C3, CACNA1A, CADM4, CAPN12, CARHSP1, CCDC149, CCDC88B, CCKBR, CDCP1, CDIN1, CDIP1, CDYL2, CELF5, CELSR3, CERK, CFAP45, CHLSN, CLEC2L, CLYBL, COL23A1, COL5A1, CREB5, CRELD2, CSGALNACT2, CSMD1, CUX2, CYB5D1, DBNDD2, DCHS2, DDO, DDX43, DEF8, DEMA1, DGKQ, DIP2C, DOCK2, DOCK6, DOK4, DOK7, DRC9, DTX1, DUSP22, DYNC2I1, DZIP1, EBF3, ECHDC3, EFHD2, ELFN2, EML3, FAAP20, FAM110A, FAM149A, FAM162B, FAM171A2, FAM53B, FGGY, FLT4, FN3K, FOXP4, FSTL3, GAS6, GCNT1, GLI4, GNA11, GNAL, GRAMD1B, GRK5, GRTP1, GSTA4, GSTO2, GTSF1, HCN2, HDHD5, HERC3, HOXB7, HOXC6, HS3ST4, HSD17B1, HYLS1, ICAM4, IFT38, INF2, INPP5A, INS-IGF2, IRX2, ITM2C, ITSN1, JAKMIP1, JDP2, KCTD12, KIF17, KLHL23, KLHL29, KLHL40, LARGE2, LEFTY1, LGALS7B, LHX2, LHX4, LMF1, LRRC24, LRRC27, LRRC4B, LRRFIP1, MACROD1, MAML3, MAP2K3, MARK4, MAST3, MCF2L, MDFI, MEAK7, MEX3B, MGMT, MN1, MORN1, MVB12B, NEFH, NEK6, NFATC1, NOVA2, NPM2, NPY1R, NSMCE1, NUDT12, P2RX5, P4HA2, PANX2, PARD3, PCBP3, PCCA, PCDHGA10, PCDHGA11, PCDHGA2, PCDHGA4, PCDHGB2, PCDHGB4, PCDHGB6, PCDHGB7, PDE11A, PDPN, PEMT, PER3, PFKFB3, PGAM2, PIGQ, PIK3CD, PLA2G4C, PLCG2, PLEKHA4, PLEKHG2, POMC, PPCS, PPM1H, PRKAR1B, PRR14, PRSS21, PTPRD, PTPRS, PXMP2, RAB3C, RADIL, RARRES2, RASL10A, RBM47, RBP7, REX1BD, RGS14, RILPL2, RNF135, RNF144A, RNF166, RPS6KA2, RPTOR, RTN4RL1, RUFY3, SAMD11, SCAMP5, SCHIP1, SCNM1, SDK2, SENP5, SESN3, SFMBT2, SH3PXD2A, SIL1, SLC12A7, SLC12A8, SLC25A37, SLC68A1, SLCO3A1, SMYD4, SSC4D, SSH3, STC2, STK32C, STX8, SYT10, SYTL1, TACSTD2, TAFA5, TGFB1, TIMP2, TMEM200C, TNFRSF6B, TNNC2, TNNT3, TRAPPC6A, TRAPPC9, TRPM2, TSNARE1, TTC28, UNC93B1, USP6, VGLL4, VPS37B, WBP1L, WDR27, WHRN, XKR6, ZBTB46, ZIC2, ZNF232, ZNF577, ZNF580, ZNF608, ZNF717, ZSCAN5A
Column: 13059_2021_2283_MOESM11_ESM.xlsx-NA19240_Trio-Unnamed_6
Caption: of 251 and 143 MAE genes from Savova et al., respectively [50] (Additional file **11**)  Additional file 11. Mapping of DMRs to the reported MAE genes by Savova et al

Genes (242): ADCY9, ADPRHL1, AGAP1, AGPAT3, AKAP12, ANO8, ANO9, ARHGEF19, ARHGEF4, ASAH2, ASTN2, ATAD3C, ATP8B3, AUTS2, BANP, BCAS3, BMP7, BRSK2, C1QTNF6, C3, CACNA1A, CADM4, CAPN12, CARHSP1, CCDC149, CCDC88B, CCKBR, CDCP1, CDIN1, CDIP1, CDYL2, CELF5, CELSR3, CERK, CFAP45, CHLSN, CLEC2L, CLYBL, COL23A1, COL5A1, CREB5, CRELD2, CSMD1, CUX2, CYB5D1, DBNDD2, DCHS2, DDO, DDX43, DEF8, DEMA1, DHRS4L2, DIP2C, DOCK2, DOCK6, DOK4, DOK7, DRC9, DTX1, DUSP22, DYNC2I1, DZIP1, EBF3, ECHDC3, EFHD2, ELFN2, EML3, FAAP20, FAM110A, FAM149A, FAM162B, FAM171A2, FAM53B, FGGY, FLT4, FN3K, FOXP4, FSTL3, GAS6, GCNT1, GLI4, GNA11, GNAL, GRAMD1B, GRK5, GSTA4, GSTO2, GTSF1, HCN2, HDHD5, HERC3, HOXB7, HOXC6, HSD17B1, HYLS1, ICAM4, IFT38, INF2, INPP5A, INS-IGF2, IRX2, ITM2C, ITSN1, JAKMIP1, KCTD12, KIF17, KLHL40, LARGE2, LEFTY1, LHX4, LMF1, LRRC24, LRRC27, LRRC4B, LRRFIP1, MACROD1, MAP2K3, MARK4, MAST3, MCF2L, MDFI, MEAK7, MEX3B, MGMT, MGST1, MLXIP, MN1, MORN1, MVB12B, NEFH, NEK6, NFATC1, NOVA2, NPM2, NPY1R, NSMCE1, NUDT12, OXTR, P2RX5, P4HA2, PALM, PANX2, PARD3, PCBP3, PCCA, PCDHGA10, PCDHGA11, PCDHGA2, PCDHGA4, PCDHGB2, PCDHGB4, PCDHGB6, PCDHGB7, PDE11A, PDPN, PEMT, PER3, PFKFB3, PGAM2, PIGQ, PIK3CD, PLA2G4C, PLCG2, PLEKHA4, PLEKHG2, POMC, PPCS, PPM1H, PRKAR1B, PRR14, PRSS21, PTPRD, PTPRS, PXMP2, RAB3C, RADIL, RARA, RARRES2, RASA3, RASL10A, RBM47, RBP7, RGS14, RILPL2, RNF135, RNF144A, RNF166, RPS6KA2, RPTOR, RTN4RL1, RUFY3, RYR1, SAMD11, SCAMP5, SDK2, SENP5, SESN3, SFMBT2, SH3PXD2A, SIL1, SLC12A7, SLC12A8, SLC1A4, SLC25A37, SLC68A1, SLCO3A1, SMYD4, SSC4D, SSH3, STC2, STK32C, STX8, SYT10, SYTL1, TACSTD2, TADA2B, TAFA5, TGFB1, TIMP2, TMEM200C, TNFRSF6B, TNNC2, TNNT3, TRAPPC6A, TRAPPC9, TRPM2, TSNARE1, TTC28, USP6, VGLL4, VPS37B, WBP1L, WDR27, WHRN, XKR6, ZBTB46, ZNF232, ZNF577, ZNF580, ZNF608, ZNF717, ZSCAN5A
Column: 13059_2021_2283_MOESM11_ESM.xlsx-NA19240_Nanopore_Alone-Unnamed_4
Caption: of 251 and 143 MAE genes from Savova et al., respectively [50] (Additional file **11**)  Additional file 11. Mapping of DMRs to the reported MAE genes by Savova et al

Paper: PMC7898412 (part 1 of 2)
